Paper: PMC6991126
Gene lists read by software from the paper's tables and supplementary files (Rummagene). Names were converted to human gene symbols, whatever the organism studied; row order is not kept.

Column: peerj-08-8184-s003.xlsx-Pre_Cull_Animal-Grid_number
Caption: Camera trap raw data  Click here for additional data file
Genes (16): ACKR2, ARHGEF15, ATP5PF, BAG6, C4A, C5, C6, CD80, CLIC1, F3, F5, F7, F8, F9, GPANK1, MSH5

Column: peerj-08-8184-s003.xlsx-precullblank_photos-Grid_number
Caption: Camera trap raw data  Click here for additional data file
Genes (18): ACKR2, ARHGEF15, ATP5PF, BAG6, C4A, C5, C6, C6orf47, C7, CD80, CLIC1, F3, F5, F7, F8, F9, GPANK1, MSH5
